Paper: PMC10258978
Source: Rummagene, which extracts columns of genes from supplementary tables. Genes are given as human symbols even where the study used another organism, and not in the table's order.

Column: 13148_2023_1508_MOESM1_ESM.docx-2-UCSC_RefGene_Name
Caption: The clinical and pathological features of 60 HCC patients are summarized in Additional file **1**  Additional file 1. Figure S1. GO and KEGG pathway enrichment analysis of differentially methylated CpG sites. Figure S2. Performance of 32 candidate CpG sites identified from methylome profiling data. Figure S3. Methylation levels of 10 candidate CpG sites in two HCC cell lines and leukocytes using qMSP. Figure S4. Methylation/Protein levels and diagnostic performance of eight candidate markers in plasma pilot test set. Figure S5. Amplification curves of cg14263942, cg12701184 and cg14570307 within quadruplex assays. Table S1. Demographic and clinical characteristics of HCC patients for biomarker screening and tissue validation. Table S2. Top-1000 hypermethylation markers screened from genome-wide methylation profiling. Table S3. List of 132 hypermethylation markers with p < 0.05, Δβ > 0.3 and βnormal < 0.1. Table S4. List of 32 markers further screened from Table S3, with AUC > 0.85 and Youden Index (YI) ≥ 0.8. Table S5. Characteristics of study participants in plasma pilot study. Table S6. Performance of different biomarker combinations in 150 plasma samples. Table S7. Limit of detection (LOD) of three methylation markers in HepaClear panel. Table S8. List of primers and probes for Taqman qMSP
Genes (79): AMN, ATL1, ATP4A, BTN1A1, C1QL3, C8orf88, CD276, CDKL2, CDKN2A, CELF6, CELSR3, CFAP90, CFTR, CLDN5, CYP26A1, DKK3, DLEC1, DLX1, DNAH10, DNM3, EFNB2, FGF19, FOXE1, FOXE3, FSCN1, GALNT12, GMDS, IDUA, IGF1R, IL12RB2, KCNA3, LDHB, LDLRAD2, LGALS3, LPAR2, LRRC43, LRRN1, MIXL1, MPZ, MTHFD2, NHSL3, NPY, NSD1, NXPE3, OVOL1, PAQR8, PFKP, PLEKHH3, POLR1A, POU3F3, POU4F1, PPP1R36, PRDM2, PRKAR1B, RASL11B, RASSF10, RNF135, RUNX3, SCARF2, SEPTIN9, SLC25A36, SPDYA, SPMIP8, TBX4, THAP4, TMEM145, TMEM240, TRIL, TSPYL5, TTYH1, USP44, UST, VASH2, VIM, ZFP64, ZFP82, ZNF141, ZNF154, ZNF783

Column: 13148_2023_1508_MOESM1_ESM.docx-3-UCSC_RefGene_Name
Genes (17): CD276, CDKL2, CDKN2A, CFAP90, DLEC1, FOXE3, GMDS, LDLRAD2, MTHFD2, POU4F1, RASSF10, RNF135, TRIL, TSPYL5, USP44, ZFP64, ZNF154

Column: 13148_2023_1508_MOESM1_ESM.docx-7-Gene
Genes (10): B2M, CDKL2, CDKN2A, CFAP90, FOXE3, LOXL3, MTHFD2, TRIL, USP44, ZNF783
